Paper: PMC8185549 (part 1 of 2)
Gene lists read by software from the paper's tables and supplementary files (Rummagene). Names were converted to human gene symbols, whatever the organism studied; row order is not kept.

Column: EMMM-13-e13579-s010.xlsx-CTL-1_Hypertubular-node
Caption: identified 91 candidate genes whose downregulation rescued mitochondrial fragmentation (Figs 2D and EV2C, Dataset **EV4**)  Dataset EV3  Click here for additional data file
Genes (46): ACAD10 ACADL ACTN1 AK2 ATCAY BCKDHA BPNT1 C15orf62 C8orf82 CEP89 COX6B2 CYP11A1 D2HGDH DNM1L ERAL1 ETFBKMT FARS2 FASTKD3 FLVCR1 FTMT GLUD2 LIPT2 MACROD1 MIEF1 MOGS NDUFAF1 NDUFAF3 NGB NMNAT3 PAK5 PGS1 PHB2 PIF1 PLPBP PPP1CC PYCR1 RAD51C RPL36AL RPS18 RTL10 SDHAF1 SLC11A2 SPTLC2 TIMM13 TK2 YWHAE

Column: EMMM-13-e13579-s010.xlsx-CTL-1_Fragmented-node
Caption: identified 91 candidate genes whose downregulation rescued mitochondrial fragmentation (Figs 2D and EV2C, Dataset **EV4**)  Dataset EV3  Click here for additional data file
Genes (18): AMBRA1 BLOC1S1 ENDOG GLS2 GOLPH3 GPT2 HNRNPK MRPL45 NDUFA8 NIF3L1 OPA1 PDE2A PPP1R14A PPTC7 RPN2 SLC35F6 SLC44A1 YME1L1

Column: EMMM-13-e13579-s010.xlsx-CTL-2_Hypertubular-node; EMMM-13-e13579-s010.xlsx-CTL-2_Hypertubular-Gene_name
Caption: identified 91 candidate genes whose downregulation rescued mitochondrial fragmentation (Figs 2D and EV2C, Dataset **EV4**)  Dataset EV3  Click here for additional data file
Genes (126): ABCD1 ABCD3 ACAD10 ACADL ACO2 ACSF3 ACTN1 AFG1L AKR1B1 AKR7A2 ALAS1 APEX1 ASPNAT BAIAP3 BAK1 BCKDHA BCL2 BPNT1 BSG C15orf62 C19orf12 CALR CCDC127 CKMT2 CLPB COX14 COX20 COX6B1 COX6B2 COX7B CYB5B CYP11A1 D2HGDH DELE1 DHRS4 DHX30 DIABLO DNAJC11 DNAJC4 DNM1L DUT EARS2 EEF1G ENTREP2 ERAL1 ETFBKMT ETFDH FAM194C FIBP FLVCR1 GDAP1 GLUD2 GRPEL1 HADH HINT2 HRK HSP90B1 IER5L ISCA2 ISOC2 KCNJ11 KRAS KRT5 LDHD LETM1 LIPT1 LIPT2 MACROD1 ME2 MFF MIEF1 MIX23 MLEC MLX MRPL2 MRPL22 MRPL32 MRPL41 MRPL49 MRPL51 MTG1 MTHFD2L MTRF1 NAXE NDUFS8 NGB NMNAT3 NOP9 NT5DC2 OGG1 PGS1 PHB2 PKM PPP1R27 PRELID3A PTGES2 PTGR3 RAD51C RBFA RNF144B RPL10 RPL10A RPL8 RPS18 RTL10 RTN4IP1 SCCPDH SDHAF1 SHC1 SLC25A22 SLC25A23 SPCS2 SPTLC2 SRC TAT TIMM13 TM9SF4 TMEM186 TOMM20 TOP1MT TSFM TSPOAP1 TTC19 UBL4B USP30 YRDC

Column: EMMM-13-e13579-s010.xlsx-CTL-2_Fragmented-node; EMMM-13-e13579-s010.xlsx-CTL-2_Fragmented-Gene_name
Caption: identified 91 candidate genes whose downregulation rescued mitochondrial fragmentation (Figs 2D and EV2C, Dataset **EV4**)  Dataset EV3  Click here for additional data file
Genes (6): AGMAT MFN1 MTUS1 OPA1 VDAC2 YME1L1

Column: EMMM-13-e13579-s019.xlsx-Dataset_EV4_OPA1_Rescue_Hits-node
Caption: sequencing, Illumina MiSeq PE300 deep sequencing of PCR amplicons generated using primers in Dataset **EV5**  Dataset EV4  Click here for additional data file
Genes (91): ABCD3 ACSS1 ACTN1 ACYP2 AK3 AKR1B1 ALDH1B1 ALDH5A1 AMPD2 ARMC10 BCKDHA BPNT1 C15orf61 C15orf62 CALR CEND1 CLPB COX16 COX20 COX6A2 COX6B2 CRYAB DAOA DNAJC11 DNAJC4 DNM1L DNMT3A DUT ESR2 ETFDH ETHE1 FKBP11 FKBP8 FLVCR1 GFM2 GLUD2 GLYAT HPDL HSD17B10 HSP90B1 IDH3B LIPT2 MACROD1 MCCC1 MFF MIEF1 MISO1 MLEC MMAA MPV17 MRPL53 MRPS18A MTERF4 MTHFD1L MTHFD2L MTX1 NDUFAF1 NDUFAF3 NDUFS5 NMNAT3 NQO1 OAT PDHX PGAM5 PGS1 PHB2 PHYHIPL PISD PLPBP RAD51C RPL15 RPL36AL RPL5 RPLP2 RPS15A RPS18 RTL10 SDHAF1 SETD4 SHMT2 SLC11A2 SLC25A14 SLC25A3 SLC25A46 TFB1M TIMM13 TMEM177 TSPOAP1 UBE3B UBL4B UQCC5

Column: EMMM-13-e13579-s018.xlsx-Dataset_EV2-_Mitome_siRNA-Unnamed_4
Caption: defined post hoc using a univariate 3‐component statistical model we developed in R (Dataset **EV3**)  Dataset EV2  Click here for additional data file
Genes (1526): AADAT AARD AARS2 AASS ABAT ABCA13 ABCA8 ABCA9 ABCB10 ABCB6 ABCB7 ABCB8 ABCC12 ABCD1 ABCD3 ABCE1 ABCF2 ABCG2 ABHD10 ABHD11 ABHD16A ACAA1 ACAA2 ACACB ACAD10 ACAD11 ACAD8 ACAD9 ACADL ACADM ACADS ACADSB ACADVL ACAT1 ACBD3 ACLY ACO2 ACOD1 ACOT1 ACOT13 ACOT2 ACOT7 ACOT8 ACOT9 ACP6 ACSF2 ACSF3 ACSL1 ACSL3 ACSL4 ACSL5 ACSL6 ACSM1 ACSM2A ACSM2B ACSM3 ACSM4 ACSM5 ACSM6 ACSS1 ACSS3 ACTB ACTN1 ACYP2 ADCK1 ADCK2 ADCK5 ADCY10 ADGB ADGRL2 ADH6 ADHFE1 ADO ADPRS AFG1L AFG2A AFG3L2 AGK AGMAT AGPAT4 AGPAT5 AGXT AGXT2 AIFM1 AIFM3 AK2 AK3 AK4 AKAP1 AKAP10 AKR1B1 AKR1B15 AKR1C4 AKR7A2 AKT1 ALAS1 ALAS2 ALDH18A1 ALDH1B1 ALDH1L1 ALDH1L2 ALDH2 ALDH3A2 ALDH4A1 ALDH5A1 ALDH6A1 ALDH7A1 ALDH9A1 ALKBH1 ALKBH3 ALKBH7 AMACR AMBRA1 AMPD2 AMT ANGEL2 ANTKMT ANXA1 ANXA10 ANXA2 ANXA6 AP2B1 AP2M1 APEX1 APEX2 APOO APOOL APTX ARG1 ARG2 ARGLU1 ARL2 ARL2BP ARMC1 ARMC10 ARMCX1 ARMCX2 ARMCX3 ARMS2 ASAH1 ASAH2 ASB9 ASPDH ASPNAT ASS1 ATAD1 ATAD3A ATAD3B ATCAY ATG2B ATG4D ATIC ATP5F1A ATP5F1B ATP5F1C ATP5F1D ATP5F1E ATP5IF1 ATP5MC1 ATP5MC2 ATP5MC3 ATP5ME ATP5MF ATP5MG ATP5MGL ATP5MJ ATP5MK ATP5PB ATP5PD ATP5PF ATP5PO ATP6V1A ATP7B ATPAF1 ATPAF2 ATPSCKMT AUH AURKAIP1 BAD BAG2 BAG5 BAIAP3 BAK1 BAX BBC3 BBOX1 BCAT1 BCAT2 BCKDHA BCKDHB BCKDK BCL2 BCL2L1 BCL2L13 BCLAF3 BCO2 BCS1L BDH1 BLID BLOC1S1 BLOC1S2 BLTP3A BLTP3B BNIP1 BNIP3 BNIP3L BOLA1 BOLA3 BPHL BPNT1 BRI3BP BRINP3 BSG BTBD16 C14orf119 C15orf61 C15orf62 C19orf12 C1QBP C1orf53 C2orf69 C5orf63 C6orf136 C8orf82 CA5A CA5B CALR CANX CAPN10 CAPRIN2 CARD19 CARS2 CBR4 CCDC127 CCDC191 CCDC51 CCDC90B CCS CD38 CDC25C CDIPT CDK1 CDK5RAP1 CEND1 CEP89 CERK CFAP91 CHCHD1 CHCHD10 CHCHD2 CHCHD3 CHCHD4 CHCHD5 CHCHD6 CHCHD7 CHDH CIBAR1 CIMAP2 CISD1 CISD2 CISD3 CKMT1A CKMT1B CKMT2 CLIC1 CLIC4 CLIC5 CLPB CLPP CLPX CLTC CLUH CLYBL CMC1 CMC2 CMC4 CMPK2 CNP COA1 COA3 COA4 COA5 COA6 COA7 COA8 COASY COMT COMTD1 COQ10A COQ10B COQ2 COQ3 COQ4 COQ5 COQ6 COQ7 COQ8A COQ8B COQ9 CORO6 COX10 COX11 COX14 COX15 COX16 COX17 COX18 COX19 COX20 COX4I1 COX4I2 COX5A COX5B COX6A1 COX6A2 COX6B1 COX6B2 COX6C COX7A1 COX7A2 COX7A2L COX7B COX7B2 COX7C COX8A COX8C COXFA4 COXFA4L2 CPOX CPS1 CPT1A CPT1B CPT2 CRAT CREB1 CRLS1 CRY1 CRYAB CRYZ CS CSKMT CTPS2 CTU1 CTU2 CUEDC1 CYB5A CYB5B CYB5R1 CYB5R3 CYBC1 CYC1 CYCS CYP11A1 CYP11B1 CYP11B2 CYP1A1 CYP24A1 CYP27A1 CYP27B1 D2HGDH DACT2 DAOA DAP3 DARS2 DBI DBT DCAF5 DCAKD DCXR DDIT4 DDT DDX28 DECR1 DELE1 DENND2D DEPP1 DEPTOR DGLUCY DGUOK DHFR2 DHODH DHRS1 DHRS2 DHRS3 DHRS4 DHRS7 DHRS7B DHTKD1 DHX30 DHX32 DIABLO DISC1 DLAT DLD DLST DMAC1 DMAC2 DMAC2L DMGDH DMPK DNA2 DNAAF9 DNAI4 DNAJA1 DNAJA3 DNAJC11 DNAJC15 DNAJC19 DNAJC28 DNAJC30 DNAJC4 DNAJC5 DNLZ DNM1L DNM3 DNMT1 DNMT3A DOCK8 DOK4 DOK6 DPYSL4 DTNB DTYMK DUS2 DUSP18 DUSP19 DUSP21 DUSP26 DUT EARS2 ECH1 ECHDC1 ECHDC2 ECHDC3 ECHS1 ECI1 ECI2 ECSIT EEF1G EFHD1 EIF4EBP2 ELAC2 ELK1 EMC2 EMC8 ENDOG ENO1 ENOSF1 ENTREP2 EPRS1 ERAL1 ERCC6L2 ESR2 ETFA ETFB ETFBKMT ETFDH ETFRF1 ETHE1 EVI5L EXD2 EXOG FAAH FADS1 FAHD1 FAHD2A FAHD2B FAM162A FAM171B FAM185A FAM194C FAM222A FANCG FARS2 FASTK FASTKD1 FASTKD2 FASTKD3 FASTKD4 FASTKD5 FBXL12 FBXL4 FBXO7 FDPS FDX1 FDX2 FDXR FECH FEN1 FGFR1OP2 FH FHIT FHL1 FIBP FIS1 FKBP10 FKBP11 FKBP4 FKBP8 FLAD1 FLVCR1 FOXRED1 FPGS FSIP2 FTH1 FTL FTMT FUNDC1 FUNDC2 FXN G0S2 GADD45GIP1 GALK2 GAPDH GATB GATC GATD3 GATM GCAT GCDH GCSH GDAP1 GDPD1 GFER GFM1 GFM2 GGPS1 GHITM GJA1 GK GK2 GLDC GLOD4 GLOD5 GLRX2 GLRX5 GLS GLS2 GLUD1 GLUD2 GLUL GLYAT GLYCTK GM2A GMFB GNG5 GOLPH3 GOT2 GPAM GPAT2 GPD1 GPD2 GPT2 GPX1 GPX4 GRAMD4 GRHPR GRPEL1 GRPEL2 GRSF1 GSE1 GSR GSTA4 GSTK1 GSTP1 GSTZ1 GTPBP10 GTPBP3 GTPBP6 GTPBP8 GUF1 GUK1 HACL2 HADH HADHA HADHB HAGH HARS2 HAX1 HCCS HDDC2 HDHD3 HDHD5 HEATR6 HEBP1 HECW2 HELZ2 HEMK1 HIBADH HIBCH HIGD1A HIGD2A HINT2 HK1 HK2 HK3 HKDC1 HMGCL HMGCS2 HNRNPK HOGA1 HPDL HRK HSCB HSD17B10 HSD17B8 HSD3B2 HSDL1 HSDL2 HSP90AB1 HSP90B1 HSPA1A HSPA5 HSPA8 HSPA9 HSPD1 HSPE1 HTRA2 HYOU1 IARS2 IBA57 IDE IDH1 IDH2 IDH3A IDH3B IDH3G IER5L IFI27 IFI6 IFIT3 IMMP1L IMMP2L IMMT ISCA1 ISCA2 ISCU ISOC2 IVD KARS1 KCNJ1 KCNJ11 KCNMA1 KGD4 KIAA0930 KIAA1191 KIAA2013 KIF1B KLHDC9 KLHL29 KLK6 KMO KRAS KRT5 KYAT1 KYAT3 L2HGDH LACTB LACTB2 LAMC1 LAP3 LARS2 LDHD LETM1 LETM2 LETMD1 LIAS LIG3 LIPT1 LIPT2 LMAN1 LONP1 LRPPRC LRRC10 LRRC24 LRRC59 LRRC63 LRRK1 LRRK2 LSS LYPLA1 LYRM1 LYRM2 LYRM4 LYRM7 LYRM9 LYSMD2 M1AP MACROD1 MALSU1 MAOA MAOB MAPK1 MAPK11 MAPK12 MAPK3 MARCHF5 MARS2 MAVS MCAT MCCC1 MCCC2 MCCD1 MCEE MCL1 MCU MCUB MCUR1 MDH2 ME2 ME3 MECR METAP1D METTL15 METTL17 METTL8 METTL9 MFF MFN1 MFN2 MGARP MGME1 MGST1 MGST3 MICOS10 MICOS13 MICU1 MICU2 MICU3 MIEF1 MIEF2 MIGA1 MIGA2 MIMS1 MIMS2 MIPEP MISO1 MIX23 MLEC MLX MLXIP MLYCD MMAA MMAB MMACHC MMADHC MMUT MOBP MOCS1 MOGS MPC1 MPC2 MPG MPST MPV17 MPV17L2 MRM1 MRM2 MRM3 MRPL1 MRPL10 MRPL11 MRPL12 MRPL13 MRPL14 MRPL15 MRPL16 MRPL17 MRPL18 MRPL19 MRPL2 MRPL20 MRPL21 MRPL22 MRPL23 MRPL24 MRPL27 MRPL28 MRPL3 MRPL30 MRPL32 MRPL33 MRPL34 MRPL35 MRPL36 MRPL37 MRPL38 MRPL39 MRPL4 MRPL40 MRPL41 MRPL42 MRPL43 MRPL44 MRPL45 MRPL46 MRPL47 MRPL48 MRPL49 MRPL50 MRPL51 MRPL52 MRPL53 MRPL54 MRPL55 MRPL57 MRPL58 MRPL9 MRPS10 MRPS11 MRPS12 MRPS14 MRPS15 MRPS16 MRPS17 MRPS18A MRPS18B MRPS18C MRPS2 MRPS21 MRPS22 MRPS23 MRPS24 MRPS25 MRPS26 MRPS27 MRPS28 MRPS30 MRPS31 MRPS33 MRPS34 MRPS35 MRPS5 MRPS6 MRPS7 MRPS9 MRRF MRS2 MSRA MSRB2 MSRB3 MSTO1 MTARC1 MTARC2 MTCH1 MTCH2 MTCP1 MTERF1 MTERF2 MTERF3 MTERF4 MTFMT MTFP1 MTFR1 MTFR1L MTFR2 MTG1 MTG2 MTHFD1 MTHFD1L MTHFD2 MTHFD2L MTHFS MTIF2 MTIF3 MTO1 MTPAP MTRES1 MTRF1 MTRF1L MTRFR MTUS1 MTX1 MTX2 MTX3 MUL1 MUTYH MYCBP MYG1 MYH10 MYH9 MYL10 MYO19 MYOM2 NADK2 NAGS NAPG NARS2 NAV2 NAXD NAXE NBR1 NDUFA1 NDUFA10 NDUFA11 NDUFA12 NDUFA13 NDUFA2 NDUFA3 NDUFA5 NDUFA6 NDUFA7 NDUFA8 NDUFA9 NDUFAB1 NDUFAF1 NDUFAF2 NDUFAF3 NDUFAF4 NDUFAF5 NDUFAF6 NDUFAF7 NDUFAF8 NDUFB1 NDUFB10 NDUFB11 NDUFB2 NDUFB3 NDUFB4 NDUFB5 NDUFB6 NDUFB7 NDUFB8 NDUFB9 NDUFC1 NDUFC2 NDUFS1 NDUFS2 NDUFS3 NDUFS4 NDUFS5 NDUFS6 NDUFS7 NDUFS8 NDUFV1 NDUFV2 NDUFV3 NEU4 NFS1 NFU1 NGB NGRN NIF3L1 NIPSNAP1 NIPSNAP2 NIPSNAP3A NIPSNAP3B NIT1 NIT2 NLN NLRX1 NME1 NME2 NME3 NME4 NME6 NMNAT3 NNT NOA1 NOL3 NOL7 NOP9 NOX4 NQO1 NR3C1 NSUN3 NSUN4 NT5DC2 NT5DC3 NT5M NTHL1 NUBPL NUCB2 NUDT13 NUDT19 NUDT2 NUDT6 NUDT8 NUDT9 NXNL1 OAS1 OAT OCIAD1 OCIAD2 OGDH OGDHL OGG1 OGT OMA1 OPA1 OPA3 OSGEPL1 OTC OTX2 OXA1L OXCT1 OXCT2 OXLD1 OXNAD1 OXR1 OXSM P2RY1 P2RY12 P4HA1 P4HB PABPC5 PACS2 PAICS PAK5 PAM16 PANK2 PAPSS1 PAPSS2 PAQR9 PARK7 PARL PARP1 PARS2 PC PCBD2 PCCA PCCB PCK2 PCMT1 PDE12 PDE2A PDF PDHA1 PDHA2 PDHB PDHX PDIA3 PDK1 PDK2 PDK3 PDK4 PDP1 PDP2 PDPR PDSS1 PDSS2 PET100 PET117 PGAM5 PGAP4 PGK1 PGRMC2 PGS1 PHB1 PHB2 PHKA1 PHYHIPL PHYKPL PIF1 PIN4 PINK1 PISD PITRM1 PKM PLD6 PLGRKT PLIN5 PLPBP PLS3 PMAIP1 PMPCA PMPCB PNKD PNKP PNPLA4 PNPLA8 PNPO PNPT1 POLDIP2 POLG POLG2 POLRMT POR PPA2 PPIB PPIF PPM1K PPME1 PPOX PPP1CC PPP1R12B PPP1R14A PPP1R15A PPP1R27 PPTC7 PRDX1 PRDX2 PRDX3 PRDX4 PRDX5 PRDX6 PRELID1 PRELID2 PRELID3A PRELID3B PREPL PRIMPOL PRKACA PRKCA PRKCE PRODH PRODH2 PRORP PRR5L PRXL2A PSAP PSEN1 PSMB3 PSTK PTCD1 PTCD2 PTCD3 PTCHD4 PTGES2 PTGR3 PTPMT1 PTPN11 PTRH1 PTRH2 PTS PUS1 PUS10 PUSL1 PXMP2 PYCARD PYCR1 PYCR2 PYROXD2 PYURF QDPR QRSL1 QTRT1 QTRT2 RAB11B RAB11FIP5 RAB32 RAB35 RAB40AL RACK1 RAD51 RAD51C RAF1 RAI14 RARS2 RBFA RCC1L RCN2 RDH13 RDH14 REEP1 REXO2 RFK RHOA RHOT1 RHOT2 RICTOR RIDA RIMKLB RIMS3 RIPK3 RMDN1 RMDN3 RMND1 RNASEH1 RNASEL RNF144B RNF185 ROMO1 RPIA RPL10 RPL10A RPL15 RPL18A RPL3 RPL30 RPL34 RPL35A RPL36AL RPL5 RPL6 RPL8 RPLP0 RPLP2 RPN2 RPS14 RPS15A RPS18 RPS3 RPS6KA6 RPS6KB1 RPS8 RPS9 RPSA RPUSD2 RPUSD3 RPUSD4 RSAD1 RSAD2 RSPH3 RSRP1 RTKN RTL10 RTN4IP1 RUNDC3B RUVBL2 SAMM50 SARDH SARM1 SARS2 SAT2 SCCPDH SCO1 SCO2 SCP2 SDHA SDHAF1 SDHAF2 SDHAF3 SDHAF4 SDHB SDHC SDHD SDR39U1 SECISBP2 SELENOO SEPTIN4 SERAC1 SETD4 SETD9 SFXN1 SFXN2 SFXN3 SFXN4 SFXN5 SH3BP5 SH3GLB1 SHC1 SHMT2 SIAH3 SIRT3 SIRT4 SIRT5 SLC11A2 SLC22A4 SLC24A4 SLC25A1 SLC25A10 SLC25A11 SLC25A12 SLC25A13 SLC25A14 SLC25A15 SLC25A16 SLC25A18 SLC25A19 SLC25A2 SLC25A20 SLC25A21 SLC25A22 SLC25A23 SLC25A24 SLC25A25 SLC25A26 SLC25A27 SLC25A28 SLC25A29 SLC25A3 SLC25A30 SLC25A31 SLC25A32 SLC25A33 SLC25A34 SLC25A35 SLC25A36 SLC25A37 SLC25A38 SLC25A39 SLC25A4 SLC25A40 SLC25A41 SLC25A42 SLC25A43 SLC25A44 SLC25A45 SLC25A46 SLC25A47 SLC25A48 SLC25A5 SLC25A51 SLC25A52 SLC25A53 SLC25A6 SLC27A2 SLC27A3 SLC30A9 SLC35B3 SLC35E1 SLC35F6 SLC37A4 SLC44A1 SLC44A5 SLC8A3 SLC8B1 SLC9A6 SLC9B2 SLIRP SLIT3 SMCP SMDT1 SMIM12 SMIM20 SMURF1 SNAP29 SNCA SND1 SNPH SOD1 SOD2 SPART SPATA18 SPATA19 SPATA20 SPATA2L SPCS2 SPG7 SPHKAP SPNS1 SPR SPRYD4 SPSB3 SPTLC2 SQOR SRBD1 SRC SSBP1 STAR STARD13 STARD7 STAT3 STOML2 STX17 SUCLA2 SUCLG1 SUCLG2 SUGCT SUOX SUPV3L1 SURF1 SYNJ2BP TACO1 TAF3 TAL2 TAMM41 TANC2 TANGO2 TARS2 TAT TBC1D32 TBC1D9B TCHP TCIRG1 TDRD7 TDRKH TEFM TERT TEX47 TFAM TFB1M TFB2M TFRC THAP3 THEM4 THEM5 THG1L THNSL1 TIMCC TIMM10 TIMM10B TIMM13 TIMM17A TIMM17B TIMM21 TIMM22 TIMM23 TIMM23B TIMM29 TIMM44 TIMM50 TIMM8A TIMM8B TIMM9 TIMMDC1 TK2 TM9SF4 TMBIM6 TMEM101 TMEM11 TMEM126A TMEM126B TMEM141 TMEM143 TMEM14C TMEM160 TMEM177 TMEM186 TMEM223 TMEM256 TMEM65 TMEM69 TMEM70 TMLHE TMTC1 TMTC3 TMX2 TOMM20 TOMM20L TOMM22 TOMM34 TOMM40 TOMM40L TOMM5 TOMM6 TOMM7 TOMM70 TOP1MT TOP3A TP53AIP1 TPI1 TPP1 TRABD TRAF6 TRAP1 TRIAP1 TRIM42 TRIT1 TRMT10C TRMT11 TRMT2B TRMT5 TRMT61B TRMU TRNT1 TRPC4AP TRUB2 TSFM TSPO TSPOAP1 TST TTC19 TTC32 TUBA1A TUBB TUBB3 TUFM TUSC2 TUSC3 TXN2 TXNDC12 TXNRD2 TYMP TYMS UBA1 UBE2H UBE2N UBE3B UBIAD1 UBL4B UCP1 UCP2 UCP3 UNG UQCC1 UQCC2 UQCC3 UQCC4 UQCC5 UQCR10 UQCR11 UQCRB UQCRC1 UQCRC2 UQCRFS1 UQCRH UQCRQ USP30 USP34 USP42 USP54 UTP23 VAMP1 VARS1 VARS2 VAT1 VDAC1 VDAC2 VDAC3 VIM VPS13A VRK2 VWA8 WARS2 WASF1 WDR31 WDR81 WSCD1 WSCD2 XAF1 XPNPEP3 XRCC3 YARS2 YIF1B YJEFN3 YME1L1 YRDC YWHAE YWHAQ YWHAZ ZBED8 ZDHHC8 ZNG1B ZZEF1

Column: EMMM-13-e13579-s018.xlsx-Plate_1-Unnamed_2
Caption: defined post hoc using a univariate 3‐component statistical model we developed in R (Dataset **EV3**)  Dataset EV2  Click here for additional data file
Genes (9): ASPNAT BAG5 CMPK2 COA8 DNM1L OPA1 OXSM TMTC1 YME1L1

Column: EMMM-13-e13579-s018.xlsx-Plate_1-Unnamed_3
Caption: defined post hoc using a univariate 3‐component statistical model we developed in R (Dataset **EV3**)  Dataset EV2  Click here for additional data file
Genes (14): ADO COX6B2 CTPS2 DNAJC19 ECHDC3 FDXR GLUL KLHL29 MTCH2 NUDT13 PUS10 SLC25A33 TUBA1A TXNDC12

Column: EMMM-13-e13579-s018.xlsx-Plate_1-Unnamed_4
Caption: defined post hoc using a univariate 3‐component statistical model we developed in R (Dataset **EV3**)  Dataset EV2  Click here for additional data file
Genes (14): ABCD3 ACAD10 ACSL5 BAK1 GRAMD4 GTPBP3 NDUFB11 NIT2 NNT OXCT1 P4HB RAB35 SRC TM9SF4

Column: EMMM-13-e13579-s018.xlsx-Plate_1-Unnamed_5
Caption: defined post hoc using a univariate 3‐component statistical model we developed in R (Dataset **EV3**)  Dataset EV2  Click here for additional data file
Genes (14): ACP6 ACSM2B CCDC51 COQ6 FBXL4 FTH1 MIGA1 NAXE NDUFV1 PPME1 SPRYD4 TMBIM6 UQCRQ YRDC

Column: EMMM-13-e13579-s018.xlsx-Plate_1-Unnamed_6
Caption: defined post hoc using a univariate 3‐component statistical model we developed in R (Dataset **EV3**)  Dataset EV2  Click here for additional data file
Genes (14): AADAT CYCS DHRS3 DOK4 ETFA HCCS KIAA2013 MIMS1 MRPL2 MRPS30 PGS1 PRDX4 PRELID3A SLC35B3

Column: EMMM-13-e13579-s018.xlsx-Plate_1-Unnamed_7
Caption: defined post hoc using a univariate 3‐component statistical model we developed in R (Dataset **EV3**)  Dataset EV2  Click here for additional data file
Genes (14): CA5A COA6 CPT1A CYB5A FASTKD2 LYPLA1 MACROD1 MRPS9 PARS2 PTGES2 SLC25A11 SLC27A2 SPNS1 TRMU

Column: EMMM-13-e13579-s018.xlsx-Plate_1-Unnamed_8
Caption: defined post hoc using a univariate 3‐component statistical model we developed in R (Dataset **EV3**)  Dataset EV2  Click here for additional data file
Genes (14): ARL2 COQ3 COQ8A MRPL14 MRPL20 MRPS14 MRPS2 MTX2 PSAP QDPR SARDH TIMM10B TMEM186 TTC19

Column: EMMM-13-e13579-s018.xlsx-Plate_1-Unnamed_9
Caption: defined post hoc using a univariate 3‐component statistical model we developed in R (Dataset **EV3**)  Dataset EV2  Click here for additional data file
Genes (13): AGPAT5 ANXA10 ASAH1 CYP11A1 DAP3 FIBP IDE KRAS NOL7 RBFA RSPH3 SCCPDH TRMT61B

Column: EMMM-13-e13579-s018.xlsx-Plate_1-Unnamed_10
Caption: defined post hoc using a univariate 3‐component statistical model we developed in R (Dataset **EV3**)  Dataset EV2  Click here for additional data file
Genes (14): APOOL ATAD3B ATP5MJ BAIAP3 D2HGDH DHRS7 HSPA5 KRT5 MLX NT5DC3 PABPC5 SLC25A22 SLC25A44 TMEM11

Column: EMMM-13-e13579-s018.xlsx-Plate_1-Unnamed_11
Caption: defined post hoc using a univariate 3‐component statistical model we developed in R (Dataset **EV3**)  Dataset EV2  Click here for additional data file
Genes (14): COX4I2 DTNB FIS1 KYAT1 MCUR1 PACS2 PRDX1 RPUSD2 SLC25A24 SLC25A40 TMEM223 USP30 VRK2 VWA8

Column: EMMM-13-e13579-s018.xlsx-Plate_1-Unnamed_12
Caption: defined post hoc using a univariate 3‐component statistical model we developed in R (Dataset **EV3**)  Dataset EV2  Click here for additional data file
Genes (13): ALDH6A1 CYB5B DNM1L FKBP10 KCNJ11 MRPS22 MTARC2 OPA1 P2RY1 RAD51 SUCLG1 UTP23 YME1L1

Column: EMMM-13-e13579-s018.xlsx-Plate_1-Unnamed_13
Caption: defined post hoc using a univariate 3‐component statistical model we developed in R (Dataset **EV3**)  Dataset EV2  Click here for additional data file
Genes (14): CD38 COX6B1 COX7B DNAJC5 ENO1 FEN1 HRK KARS1 MICU1 MRPS11 NDUFA11 OTC TFB2M TRIM42

Column: EMMM-13-e13579-s018.xlsx-Plate_1-Unnamed_14
Caption: defined post hoc using a univariate 3‐component statistical model we developed in R (Dataset **EV3**)  Dataset EV2  Click here for additional data file
Genes (14): BCAT2 CUEDC1 CYP11B1 DELE1 ENTREP2 GNG5 GPD2 ISCA2 MRPL11 NGB NOP9 PPP1R27 USP54 XPNPEP3

Column: EMMM-13-e13579-s018.xlsx-Plate_1-Unnamed_15
Caption: defined post hoc using a univariate 3‐component statistical model we developed in R (Dataset **EV3**)  Dataset EV2  Click here for additional data file
Genes (14): ATP5PF COX4I1 CTU2 EEF1G FAAH M1AP NSUN3 PARL RAD51C RPUSD4 TIMM17A TOMM22 TOMM40L TUSC3

Column: EMMM-13-e13579-s018.xlsx-Plate_1-Unnamed_16
Caption: defined post hoc using a univariate 3‐component statistical model we developed in R (Dataset **EV3**)  Dataset EV2  Click here for additional data file
Genes (14): APEX1 ARMCX2 C15orf62 CCDC127 COX14 GDAP1 NDUFB6 PRELID3B SDHAF3 SIRT5 TAT TSFM UQCC3 ZBED8

Column: EMMM-13-e13579-s018.xlsx-Plate_1-Unnamed_17
Caption: defined post hoc using a univariate 3‐component statistical model we developed in R (Dataset **EV3**)  Dataset EV2  Click here for additional data file
Genes (14): ACADL ACO2 ACSM4 ALDH9A1 MGME1 MIEF1 MRPL32 MRPL51 MUTYH PUSL1 SLC24A4 SPCS2 TRIAP1 YWHAZ

Column: EMMM-13-e13579-s018.xlsx-Plate_1-Unnamed_18
Caption: defined post hoc using a univariate 3‐component statistical model we developed in R (Dataset **EV3**)  Dataset EV2  Click here for additional data file
Genes (14): ACAA1 ATP5PB BCL2 C5orf63 LIG3 MDH2 MRPL27 MRPL28 PDP1 PMAIP1 RCN2 SDHAF4 TCHP YIF1B

Column: EMMM-13-e13579-s018.xlsx-Plate_1-Unnamed_19
Caption: defined post hoc using a univariate 3‐component statistical model we developed in R (Dataset **EV3**)  Dataset EV2  Click here for additional data file
Genes (14): CDC25C DNAJC15 ECI2 IER5L LIPT1 ME3 MSRB3 OXCT2 PAPSS2 PREPL RPL8 SDHD SLC25A23 SLC25A48

Column: EMMM-13-e13579-s018.xlsx-Plate_1-Unnamed_20
Caption: defined post hoc using a univariate 3‐component statistical model we developed in R (Dataset **EV3**)  Dataset EV2  Click here for additional data file
Genes (14): AKT1 APOO CCDC191 COA4 MRPL41 NFU1 OGG1 PAQR9 RCC1L SCP2 SDR39U1 SIAH3 SPTLC2 TRUB2

Column: EMMM-13-e13579-s018.xlsx-Plate_1-Unnamed_21
Caption: defined post hoc using a univariate 3‐component statistical model we developed in R (Dataset **EV3**)  Dataset EV2  Click here for additional data file
Genes (14): ATP5PO BLOC1S2 C8orf82 CLIC4 COX5A FAM194C HSPE1 LETM1 NBR1 OMA1 PDHA2 PRIMPOL PRKACA SERAC1

Column: EMMM-13-e13579-s018.xlsx-Plate_1-Unnamed_22
Caption: defined post hoc using a univariate 3‐component statistical model we developed in R (Dataset **EV3**)  Dataset EV2  Click here for additional data file
Genes (14): CANX EARS2 HINT2 HSP90B1 IDH2 MTRF1 MTUS1 PLD6 PTGR3 RNF144B RPIA SLC25A6 STARD7 TMEM126B

Column: EMMM-13-e13579-s018.xlsx-Plate_1-Unnamed_23
Caption: defined post hoc using a univariate 3‐component statistical model we developed in R (Dataset **EV3**)  Dataset EV2  Click here for additional data file
Genes (9): ACBD3 DNM1L FAM171B FBXL12 FBXO7 FUNDC2 MPST OPA1 YME1L1

Column: EMMM-13-e13579-s018.xlsx-Plate_2-Unnamed_2
Caption: defined post hoc using a univariate 3‐component statistical model we developed in R (Dataset **EV3**)  Dataset EV2  Click here for additional data file
Genes (9): ACTN1 DNM1L FARS2 NAV2 OPA1 PPIB PXMP2 TERT YME1L1

Column: EMMM-13-e13579-s018.xlsx-Plate_2-Unnamed_3
Caption: defined post hoc using a univariate 3‐component statistical model we developed in R (Dataset **EV3**)  Dataset EV2  Click here for additional data file
Genes (14): BCKDHA FASTKD3 FH IFIT3 KMO LYRM4 MOBP MRPL33 MTRFR POLDIP2 PYCR1 SARM1 TMEM14C UBA1

Column: EMMM-13-e13579-s018.xlsx-Plate_2-Unnamed_4
Caption: defined post hoc using a univariate 3‐component statistical model we developed in R (Dataset **EV3**)  Dataset EV2  Click here for additional data file
Genes (14): ABCA13 ALDH18A1 ATAD3A FASTKD4 FLVCR1 GAPDH GATB MGST3 MRPL54 NIT1 PCCA SLC25A42 SPATA20 TOMM40

Column: EMMM-13-e13579-s018.xlsx-Plate_2-Unnamed_5
Caption: defined post hoc using a univariate 3‐component statistical model we developed in R (Dataset **EV3**)  Dataset EV2  Click here for additional data file
Genes (14): ACADM ACSL4 ALKBH3 GPAT2 HECW2 HSPD1 IVD MICU2 MRPS25 NDUFA9 NOX4 PPP1CC SLC25A51 SLC8B1

Column: EMMM-13-e13579-s018.xlsx-Plate_2-Unnamed_6
Caption: defined post hoc using a univariate 3‐component statistical model we developed in R (Dataset **EV3**)  Dataset EV2  Click here for additional data file
Genes (14): CIMAP2 COQ4 COX7A1 ECSIT GOT2 LRPPRC MCAT MCL1 METTL15 MRPS27 MRPS33 P4HA1 SNAP29 TRABD

Column: EMMM-13-e13579-s018.xlsx-Plate_2-Unnamed_7
Caption: defined post hoc using a univariate 3‐component statistical model we developed in R (Dataset **EV3**)  Dataset EV2  Click here for additional data file
Genes (14): ACADVL ACSM6 BCKDK CKMT2 COQ7 CS DCAF5 DMGDH RPLP0 RTKN SECISBP2 SLC25A45 TIMM17B XAF1

Column: EMMM-13-e13579-s018.xlsx-Plate_2-Unnamed_8
Caption: defined post hoc using a univariate 3‐component statistical model we developed in R (Dataset **EV3**)  Dataset EV2  Click here for additional data file
Genes (14): ACSM2A ALAS1 ATP5MF BAD CHCHD1 CIBAR1 EMC8 EXOG LYRM1 POLG RPSA RSAD1 RTL10 UNG

Column: EMMM-13-e13579-s018.xlsx-Plate_2-Unnamed_9
Caption: defined post hoc using a univariate 3‐component statistical model we developed in R (Dataset **EV3**)  Dataset EV2  Click here for additional data file
Genes (14): ACSF3 CHCHD4 COX5B CYP1A1 DBT DNA2 LIPT2 LRRC63 MRPL10 MRPL52 PHKA1 PNPT1 SLC25A52 TAF3

Column: EMMM-13-e13579-s018.xlsx-Plate_2-Unnamed_10
Caption: defined post hoc using a univariate 3‐component statistical model we developed in R (Dataset **EV3**)  Dataset EV2  Click here for additional data file
Genes (14): AK4 COQ10A GATC HKDC1 ME2 NDUFA13 NDUFV3 NT5DC2 PDHA1 RDH14 SOD1 SUOX UBIAD1 UCP3

Column: EMMM-13-e13579-s018.xlsx-Plate_2-Unnamed_11
Caption: defined post hoc using a univariate 3‐component statistical model we developed in R (Dataset **EV3**)  Dataset EV2  Click here for additional data file
Genes (14): ALAS2 COQ10B DBI FAHD2A GRHPR MRPL36 MRPL46 NIPSNAP1 PCBD2 PDHX ROMO1 SHC1 SIRT4 STAT3

Column: EMMM-13-e13579-s018.xlsx-Plate_2-Unnamed_12
Caption: defined post hoc using a univariate 3‐component statistical model we developed in R (Dataset **EV3**)  Dataset EV2  Click here for additional data file
Genes (13): CLTC COX19 DNM1L ETFDH MRPS31 NDUFAF8 OPA1 PGAP4 TIMM13 TIMM23 TIMM44 TXNRD2 YME1L1

Column: EMMM-13-e13579-s018.xlsx-Plate_2-Unnamed_13
Caption: defined post hoc using a univariate 3‐component statistical model we developed in R (Dataset **EV3**)  Dataset EV2  Click here for additional data file
Genes (14): CPT1B HK3 HSDL1 MRPL42 MRPL43 MRPL47 NDUFAF4 OCIAD2 RFK RPS6KA6 SLC25A38 SLC30A9 SND1 THEM5

Column: EMMM-13-e13579-s018.xlsx-Plate_2-Unnamed_14
Caption: defined post hoc using a univariate 3‐component statistical model we developed in R (Dataset **EV3**)  Dataset EV2  Click here for additional data file
Genes (14): ABCC12 AKR7A2 ANXA6 CAPRIN2 COX7C CPT2 DISC1 DUSP19 GRPEL1 KIAA0930 NME6 NOL3 PRORP RPL34

Column: EMMM-13-e13579-s018.xlsx-Plate_2-Unnamed_15
Caption: defined post hoc using a univariate 3‐component statistical model we developed in R (Dataset **EV3**)  Dataset EV2  Click here for additional data file
Genes (14): ADCK1 CFAP91 CLPP DHRS4 DHX30 DUT ERAL1 NDUFS4 NDUFS8 NMNAT3 NUDT6 PINK1 PTCD3 RPL18A

Column: EMMM-13-e13579-s018.xlsx-Plate_2-Unnamed_16
Caption: defined post hoc using a univariate 3‐component statistical model we developed in R (Dataset **EV3**)  Dataset EV2  Click here for additional data file
Genes (14): ABCA8 ACSL6 AFG1L ATP5MC2 DIABLO ELK1 IFI27 LYRM2 MTHFD2L PARP1 PGRMC2 RAB32 RICTOR RPL10

Column: EMMM-13-e13579-s018.xlsx-Plate_2-Unnamed_17
Caption: defined post hoc using a univariate 3‐component statistical model we developed in R (Dataset **EV3**)  Dataset EV2  Click here for additional data file
Genes (14): ACAD9 ALDH4A1 COMT ECHDC2 FASTKD5 GPD1 MIMS2 MRPL40 MRPL50 NDUFB3 PDK1 PMPCA PRXL2A SDHC

Column: EMMM-13-e13579-s018.xlsx-Plate_2-Unnamed_18
Caption: defined post hoc using a univariate 3‐component statistical model we developed in R (Dataset **EV3**)  Dataset EV2  Click here for additional data file
Genes (14): CHCHD6 CSKMT DNM1L FAHD2B FDX1 L2HGDH MTHFS MYCBP NADK2 NAPG NLRX1 NXNL1 SCO2 SOD2
